Paper: PMC12769668 (part 5 of 5)
Gene lists read by software from the paper's tables and supplementary files (Rummagene). Names were converted to human gene symbols, whatever the organism studied; row order is not kept.

Column: 41467_2025_66625_MOESM4_ESM.xlsx-Fig_5F_MICT-Unnamed_9; 41467_2025_66625_MOESM4_ESM.xlsx-Fig5F_SIT-Unnamed_9
Genes (2318): A1BG, A2M, A2ML1, AAMDC, AARS1, AASDHPPT, ABCB7, ABCC6, ABCD3, ABCE1, ABCF1, ABCF3, ABHD10, ABHD11, ABHD14B, ABHD16A, ABHD5, ABI3BP, ABLIM1, ACAA1, ACAA2, ACACB, ACAD8, ACAD9, ACADM, ACADS, ACADSB, ACADVL, ACAT1, ACIN1, ACO1, ACO2, ACOT1, ACOT13, ACOT2, ACOT9, ACOX1, ACP1, ACSF2, ACSF3, ACSL1, ACSL3, ACSS1, ACSS2, ACSS3, ACTA1, ACTA2, ACTB, ACTC1, ACTN2, ACTN3, ACTN4, ACTR10, ACTR1A, ACTR1B, ACTR2, ACTR3, ACY1, ACYP2, ADD1, ADH1B, ADH1C, ADH5, ADHFE1, ADI1, ADIPOQ, ADK, ADPRHL1, ADPRS, ADRM1, ADSL, ADSS1, AFG3L2, AGK, AGL, AGMAT, AGO2, AGRN, AGT, AHCY, AHCYL1, AHCYL2, AHNAK, AHSA1, AHSG, AIFM1, AIMP1, AIMP2, AK1, AK2, AK3, AK4, AKAP1, AKR1A1, AKR1B1, AKR1C2, AKR1C3, AKR7A2, AKT2, ALAD, ALB, ALDH16A1, ALDH1A1, ALDH1B1, ALDH1L1, ALDH2, ALDH3A1, ALDH3A2, ALDH4A1, ALDH5A1, ALDH6A1, ALDH9A1, ALDOA, ALDOC, ALOX12B, ALOXE3, ALPK3, ALYREF, AMBP, AMPD1, ANK2, ANK3, ANKRD1, ANKRD2, ANP32A, ANP32B, ANXA1, ANXA11, ANXA2, ANXA3, ANXA4, ANXA5, ANXA6, ANXA7, AOC3, AP1B1, AP1G1, AP1M1, AP1S2, AP2A1, AP2A2, AP2B1, AP2M1, AP2S1, APCS, APEH, APEX1, APIP, APOA1, APOA2, APOB, APOBEC2, APOC1, APOC3, APOD, APOE, APOH, APOL2, APOM, APOO, APOOL, APPL1, APRT, ARCN1, ARF3, ARF4, ARF6, ARFIP1, ARG1, ARHGAP1, ARHGAP17, ARHGDIA, ARHGDIB, ARIH2, ARL1, ARL3, ARL6IP5, ARMC1, ARMCX3, ARPC1A, ARPC1B, ARPC2, ARPC3, ARPC4, ARPC5, ARPC5L, ARPP19, ART3, ASAH1, ASB2, ASMTL, ASPA, ASPN, ASPRV1, ASS1, ATAD1, ATG7, ATIC, ATL2, ATL3, ATOX1, ATP1A1, ATP1A2, ATP1B1, ATP1B4, ATP2A1, ATP2A2, ATP2A3, ATP2B1, ATP2B4, ATP5F1A, ATP5F1B, ATP5F1C, ATP5F1D, ATP5F1E, ATP5IF1, ATP5ME, ATP5MG, ATP5MJ, ATP5MK, ATP5PB, ATP5PD, ATP5PF, ATP5PO, ATP6V1A, ATP6V1B2, ATP6V1E1, ATP6V1G1, ATPAF1, ATPAF2, AUH, AZGP1, B2M, BACC1, BAG2, BAG3, BAG6, BANF1, BCAM, BCAP29, BCAP31, BCAS2, BCAT2, BCCIP, BCKDHA, BCKDHB, BCKDK, BCL2, BCL2L13, BCS1L, BDH1, BDH2, BGN, BKGD, BLMH, BLVRA, BLVRB, BNIP3, BPGM, BPHL, BSG, BTF3, BTF3L4, BZW1, BZW2, C10orf71, C1QA, C1QB, C1QBP, C1R, C3, C4BPA, C5, C8B, C8G, C9, CA1, CA2, CA3, CAB39, CACNA1S, CACNA2D1, CACNG1, CACYBP, CALD1, CALML3, CALML5, CALR, CALU, CAMK2A, CAMK2B, CAMK2D, CAMK2G, CAND1, CAND2, CANX, CAP1, CAP2, CAPG, CAPN1, CAPN2, CAPN3, CAPNS1, CAPNS2, CAPRIN1, CAPZA1, CAPZA2, CAPZB, CARNS1, CARS1, CARS2, CASP14, CASQ1, CASQ2, CAST, CAT, CAV1, CAVIN1, CAVIN2, CAVIN3, CAVIN4, CBFB, CBR1, CBR4, CBX3, CC2D1A, CCAR2, CCDC124, CCDC22, CCDC47, CCDC51, CCT2, CCT3, CCT4, CCT5, CCT6A, CCT7, CCT8, CD2AP, CD34, CD36, CD38, CD44, CD59, CD9, CD93, CDC37, CDC42, CDH13, CDH5, CDIPT, CDK5RAP3, CDKN1B, CDSN, CDV3, CELF1, CENPV, CES2, CFB, CFH, CFL1, CFL2, CHCHD3, CHDH, CHID1, CHMP1B, CHMP2A, CHMP4B, CHP1, CIAPIN1, CILP, CIRBP, CISD1, CISD3, CKAP4, CKB, CKM, CKMT2, CLEC3B, CLIC1, CLIC4, CLIC5, CLIP1, CLNS1A, CLPX, CLTC, CLU, CLUH, CLYBL, CMA1, CMAS, CMBL, CMC1, CMC2, CMPK1, CMYA5, CNDP2, CNN1, CNOT12, COA3, COA6, COASY, COBL, COL12A1, COL14A1, COL15A1, COL18A1, COL1A1, COL1A2, COL3A1, COL4A1, COL4A2, COL6A1, COL6A2, COL6A3, COMT, COMTD1, COPA, COPB1, COPB2, COPE, COPG1, COPS2, COPS3, COPS4, COPS5, COPS6, COPS7A, COPS8, COQ10A, COQ3, COQ5, COQ6, COQ7, COQ8A, COQ9, CORO1B, CORO1C, COX15, COX19, COX20, COX4I1, COX5A, COX5B, COX6A2, COX6B1, COX6C, COX7A1, COX7A2, COX7A2L, COX8A, COXFA4, CP, CPA3, CPNE1, CPNE3, CPOX, CPPED1, CPT1B, CPT2, CPVL, CRADD, CRAT, CRBN, CRIP1, CRIP2, CRK, CRKL, CRYAB, CRYL1, CRYM, CRYZ, CS, CSDE1, CSE1L, CSNK1A1, CSNK2A1, CSRP1, CSRP3, CST3, CSTA, CSTB, CTBP1, CTNNA1, CTNNB1, CTNND1, CTSB, CTSD, CTSG, CTSZ, CTTN, CUL1, CUL2, CUL3, CUL4A, CUL5, CUTC, CYB5B, CYB5R1, CYB5R3, CYBRD1, CYC1, CYCS, CYFIP1, CYRIB, CZIB, D2HGDH, DAG1, DAP3, DARS1, DARS2, DAZAP1, DBI, DBNL, DBP, DBT, DCAF8, DCD, DCN, DCPH1, DCPS, DCTN1, DCTN2, DCTN3, DCTN4, DCUN1D1, DCXR, DDAH1, DDAH2, DDB1, DDOST, DDT, DDX1, DDX17, DDX19A, DDX39B, DDX3X, DDX6, DECR1, DENR, DEPTOR, DERL1, DES, DFFA, DGLUCY, DHCR24, DHODH, DHRS4, DHRS7, DHRS7B, DHRS7C, DHTKD1, DHX15, DHX9, DIABLO, DIAPH1, DIP2C, DLAT, DLD, DLST, DMAC2L, DMD, DNAJA2, DNAJA3, DNAJA4, DNAJB2, DNAJB4, DNAJB5, DNAJC11, DNAJC13, DNAJC19, DNM2, DNPH1, DOP1B, DPM1, DPP3, DPP9, DPT, DPYSL2, DRG1, DRG2, DSC1, DSG1, DSP, DSTN, DUSP23, DUSP28, DUSP29, DUSP3, DYNC1H1, DYNC1I2, DYNC1LI1, DYNLL1, DYNLL2, DYNLT1, DYSF, EARS2, ECH1, ECHDC1, ECHDC2, ECHDC3, ECHS1, ECI1, ECI2, ECM1, ECPAS, EDC4, EDF1, EEA1, EEF1A1, EEF1A2, EEF1B2, EEF1D, EEF1G, EEF2, EFHD1, EFL1, EFTUD2, EHBP1L1, EHD1, EHD2, EHD3, EHD4, EIF1, EIF1AY, EIF2A, EIF2B1, EIF2B2, EIF2B3, EIF2S1, EIF2S2, EIF2S3, EIF3A, EIF3B, EIF3C, EIF3D, EIF3E, EIF3F, EIF3G, EIF3I, EIF3J, EIF3K, EIF3L, EIF3M, EIF4A1, EIF4A2, EIF4A3, EIF4B, EIF4E, EIF4G1, EIF4G2, EIF4H, EIF5, EIF5A, EIF5B, EIF6, ELANE, ELOB, ELOC, EMC1, EMC10, EMC3, EMC7, EMC8, EMD, EMILIN1, EML1, ENDOD1, ENDOG, ENO1, ENO2, ENO3, ENOPH1, ENSA, ENY2, EPB41, EPB41L2, EPB42, EPDR1, EPHX1, EPHX2, EPM2A, EPM2AIP1, EPN1, EPPK1, EPRS1, EPS15L1, ERAP1, ERGIC1, ERH, ERLIN2, ERP29, ERP44, ESD, ESYT1, ESYT2, ETF1, ETFA, ETFB, ETFDH, ETFRF1, ETHE1, EVPL, EZR, F13A1, F2, FABP3, FABP4, FABP5, FAF1, FAH, FAHD1, FAHD2A, FAM114A2, FAM120A, FAM162A, FARSA, FARSB, FASN, FASTKD2, FASTKD4, FBLN1, FBLN2, FBLN5, FBN1, FBP2, FBXO7, FDPS, FECH, FEN1, FERMT2, FGA, FGB, FGG, FH, FHL3, FHOD1, FIS1, FITM1, FKBP1A, FKBP2, FKBP3, FKBP4, FKBP5, FKBP9, FLII, FLNA, FLNB, FLNC, FLOT1, FLOT2, FN1, FN3K, FN3KRP, FNTA, FSCN1, FSD2, FTH1, FTL, FUBP1, FUNDC2, FXN, FXR1, FYCO1, G3BP1, G3BP2, G6PD, GAA, GABARAPL2, GADD45GIP1, GALK1, GALM, GAMT, GANAB, GAPDH, GARS1, GART, GATM, GBE1, GC, GCDH, GCLC, GCLM, GCN1, GDE1, GDI1, GDI2, GET3, GFM1, GFUS, GGCT, GGT5, GHITM, GLO1, GLOD4, GLRX, GLRX3, GLRX5, GLTP, GLUD1, GLUL, GMPR, GMPR2, GMPS, GNA11, GNAI2, GNB2, GNG12, GNPDA1, GOSR2, GOT1, GOT2, GPAT3, GPC1, GPD1, GPD1L, GPD2, GPI, GPS1, GPT, GPT2, GPX1, GPX3, GPX4, GRB2, GRHPR, GRPEL1, GSDMA, GSN, GSR, GSS, GSTK1, GSTM1, GSTM2, GSTM3, GSTO1, GSTP1, GSTT1, GSTT2, GSTZ1, GTF2I, GYG1, GYS1, H1-0, H1-10, H1-2, H1-5, H2AC21, H2AZ1, H2BC11, H2BC12, H6PD, HACD1, HACL2, HADH, HADHA, HADHB, HAGH, HAL, HARS1, HAX1, HBB, HBD, HBG1, HBG2, HBS1L, HCCS, HDDC2, HDDC3, HDGF, HDHD2, HDHD5, HDLBP, HEBP2, HECTD1, HHATL, HIBADH, HIBCH, HIGD1A, HIKESHI, HINT1, HINT2, HINT3, HK1, HK2, HLA-A, HLA-B, HLA-DRA, HLA-DRB1, HMBS, HMGB1, HMGB2, HMGCL, HMGCS2, HMGN2, HMOX1, HNRNPA1, HNRNPA2B1, HNRNPA3, HNRNPC, HNRNPD, HNRNPDL, HNRNPF, HNRNPH1, HNRNPH2, HNRNPH3, HNRNPL, HNRNPM, HNRNPR, HNRNPU, HNRNPUL1, HOMER1, HOMER3, HP, HP1BP3, HPRT1, HPX, HRAS, HRC, HRG, HSCB, HSD17B10, HSD17B12, HSD17B4, HSD17B8, HSDL1, HSDL2, HSP90AA1, HSP90AB1, HSP90B1, HSPA1L, HSPA2, HSPA4, HSPA5, HSPA8, HSPA9, HSPB1, HSPB2, HSPB3, HSPB6, HSPB7, HSPB8, HSPBP1, HSPD1, HSPE1, HSPG2, HSPH1, HTATSF1, HUWE1, HYOU1, HYPK, IAH1, IARS1, IARS2, IBA57, IDE, IDH1, IDH2, IDH3A, IDH3G, IDI1, IDI2, IGBP1, IGFBP5, IGLL5, IL18, IL36G, ILF2, ILF3, ILK, IMPA1, IMPA2, IMPACT, IMPDH2, IPO5, IPO7, IQGAP1, ISCA2, ISOC1, ISOC2, IST1, ITGA1, ITGA6, ITGA7, ITGB1, ITIH1, ITIH2, ITIH3, ITIH4, ITIH5, IVD, IVL, JAGN1, JPH1, JPH2, JPT1, JPT2, JSRP1, JUP, KANK2, KARS1, KCTD12, KGD4, KHDRBS1, KHSRP, KIF1C, KIF5B, KLHL31, KLHL34, KLHL40, KLHL41, KLK10, KLK7, KPLCE, KPNA3, KPNA4, KPNA6, KPNB1, KPRP, KRT13, KRT78, KRT80, KTN1, KYAT1, L2HGDH, LACTB, LACTB2, LAMA2, LAMA4, LAMA5, LAMB1, LAMB2, LAMC1, LAMP2, LAMTOR3, LANCL1, LANCL2, LAP3, LARP1, LARS1, LASP1, LCMT1, LCN1, LDHA, LDHB, LDHD, LETM1, LGALS1, LGALS3, LGALS3BP, LGALSL, LHPP, LIMCH1, LMAN1, LMAN2, LMCD1, LMNA, LMNB1, LMNB2, LMO7, LMOD1, LMOD2, LMOD3, LONP1, LPCAT3, LPP, LRG1, LRPAP1, LRPPRC, LRRC14B, LRRC2, LRRC20, LRRC32, LRRC39, LRRC47, LSM3, LSM6, LSM8, LSMEM2, LSS, LTA4H, LTF, LUM, LYPLA1, LYPLAL1, LYRM7, LYST, LYZ, LZIC, MACROD1, MACROH2A1, MAGED2, MAGOH, MAGT1, MAIP1, MAN2C1, MANF, MAOA, MAOB, MAP2K1, MAP2K2, MAP2K3, MAP2K4, MAP2K6, MAP4, MAPK1, MAPK12, MAPK14, MAPK3, MAPRE1, MAPRE2, MAPT, MARCHF5, MARCKS, MARS1, MAT2A, MAT2B, MATR3, MAVS, MB, MBNL1, MCAM, MCCC1, MCCC2, MCEE, MCTS1, MCU, MDH2, MDP1, ME1, ME2, MECP2, MECR, MEIOC, MEMO1, METAP2, MFAP4, MFAP5, MFGE8, MFN2, MGLL, MGST2, MGST3, MIA3, MICOS13, MICU1, MICU2, MIF, MIMS1, MIPEP, MIX23, MLEC, MLIP, MLYCD, MMAA, MMAB, MME, MMUT, MOB1B, MOCS2, MOGS, MPC1, MPC2, MPI, MPST, MRC2, MRPL11, MRPL12, MRPL13, MRPL14, MRPL15, MRPL16, MRPL17, MRPL18, MRPL19, MRPL2, MRPL20, MRPL22, MRPL23, MRPL24, MRPL28, MRPL30, MRPL32, MRPL37, MRPL39, MRPL4, MRPL41, MRPL44, MRPL46, MRPL49, MRPL55, MRPL9, MRPS11, MRPS14, MRPS15, MRPS16, MRPS18B, MRPS2, MRPS22, MRPS23, MRPS25, MRPS26, MRPS27, MRPS28, MRPS31, MRPS34, MRPS35, MRPS5, MRPS7, MRPS9, MRRF, MSI2, MSN, MSRB2, MT-ATP6, MT-ATP8, MT-CO1, MT-CO2, MT-CO3, MT-CYB, MT-ND1, MT-ND2, MT-ND4, MT-ND5, MT-ND6, MTAP, MTARC2, MTCH2, MTFP1, MTFR1L, MTHFD1, MTHFS, MTM1, MTPN, MTX1, MTX2, MUSTN1, MYADM, MYBPC1, MYBPC2, MYBPH, MYDGF, MYH1, MYH10, MYH11, MYH13, MYH2, MYH3, MYH4, MYH6, MYH7, MYH7B, MYH8, MYH9, MYL1, MYL11, MYL2, MYL3, MYL4, MYL5, MYL6, MYL6B, MYL9, MYLK, MYLK2, MYO18A, MYO18B, MYO1C, MYOCD, MYOF, MYOM1, MYOM2, MYOM3, MYORG, MYOT, MYOZ1, MYOZ2, MYOZ3, MYPN, NAA10, NAA15, NAA50, NACA, NADK2, NAE1, NAGK, NAMPT, NANS, NAP1L1, NAP1L4, NAPA, NAPG, NAPRT, NARS1, NAXD, NAXE, NCALD, NCCRP1, NCEH1, NCKAP1, NDRG2, NDUFA1, NDUFA10, NDUFA11, NDUFA12, NDUFA13, NDUFA2, NDUFA3, NDUFA5, NDUFA6, NDUFA7, NDUFA8, NDUFA9, NDUFAB1, NDUFAF2, NDUFAF3, NDUFAF4, NDUFAF6, NDUFAF7, NDUFB1, NDUFB10, NDUFB11, NDUFB3, NDUFB4, NDUFB5, NDUFB6, NDUFB7, NDUFB8, NDUFB9, NDUFC2, NDUFS1, NDUFS2, NDUFS3, NDUFS4, NDUFS5, NDUFS6, NDUFS7, NDUFS8, NDUFV1, NDUFV2, NDUFV3, NEB, NEDD8, NEK7, NEK9, NES, NEURL1, NHLRC2, NIBAN1, NIBAN2, NID1, NID2, NIF3L1, NIPSNAP2, NIPSNAP3A, NIPSNAP3B, NIT1, NIT2, NLN, NLRX1, NME1, NMNAT3, NMT1, NNMT, NNT, NOL3, NONO, NPC2, NPEPL1, NPEPPS, NPLOC4, NPM1, NQO2, NRAP, NRDC, NSF, NSFL1C, NT5C, NT5C1A, NT5DC3, NTMT1, NTPCR, NUBP1, NUBPL, NUCB1, NUCLEOLIN, NUDCD2, NUDT16, NUDT19, NUDT21, NUDT3, NUDT9, NUMA1, NUP155, NUTF2, NXN, OCIAD1, OGDH, OGN, OLA1, OPA1, OPA3, OPLAH, OPTN, ORM1, ORM2, OSBP, OSBPL1A, OTUB1, OXA1L, OXCT1, OXSR1, P4HB, PA2G4, PABPC1, PACSIN3, PADI2, PAFAH1B1, PAFAH1B2, PAFAH1B3, PAICS, PAIP1, PAK1, PAK2, PALLD, PALMD, PANK4, PARK7, PARL, PARP1, PARVA, PARVB, PBXIP1, PC, PCBD1, PCBD2, PCBP1, PCBP2, PCCA, PCCB, PCMT1, PCNP, PCYOX1, PCYT1A, PCYT2, PDAP1, PDCD5, PDCD6, PDCD6IP, PDF, PDHA1, PDHB, PDHX, PDIA3, PDIA4, PDIA6, PDK1, PDK2, PDK4, PDLIM1, PDLIM3, PDLIM5, PDP1, PDPR, PDXK, PEBP1, PECAM1, PELO, PEPD, PET100, PF4, PFDN1, PFDN2, PFDN4, PFDN5, PFDN6, PFKFB1, PFKL, PFKM, PFN1, PFN2, PGAM1, PGAM2, PGAM5, PGD, PGK1, PGK2, PGLS, PGM1, PGM2, PGM2L1, PGM5, PGP, PGPEP1, PGRMC1, PGRMC2, PHB1, PHB2, PHKA1, PHKA2, PHKB, PHKG1, PHPT1, PHYKPL, PICALM, PIGK, PIGR, PIN1, PIN4, PIP, PIP4K2B, PITHD1, PITPNA, PITPNB, PITRM1, PKLR, PKM, PKP1, PKP3, PLA2G4C, PLAA, PLCD4, PLEC, PLG, PLGRKT, PLIN1, PLIN2, PLIN3, PLIN5, PLN, PLPBP, PLS3, PLXDC2, PMPCA, PMPCB, PNP, PNPO, PNPT1, POF1B, POFUT1, POR, POSTN, POTEF, POTEI, PPA1, PPA2, PPBP, PPIA, PPIB, PPIC, PPIF, PPIH, PPIL1, PPIL3, PPL, PPM1A, PPM1B, PPP1CA, PPP1CB, PPP1R12A, PPP1R12B, PPP1R14B, PPP1R1A, PPP1R2, PPP1R27, PPP1R3A, PPP1R7, PPP2CB, PPP2R1A, PPP2R2A, PPP2R3A, PPP2R5A, PPP2R5D, PPP3CA, PPP3CB, PPP3R1, PPP5C, PPP6C, PPTC7, PRCP, PRDX1, PRDX2, PRDX3, PRDX4, PRDX5, PRDX6, PREB, PRELP, PREP, PRKAA2, PRKAB2, PRKACA, PRKACB, PRKAG1, PRKAR1A, PRKAR2A, PRKCQ, PRKCSH, PRKDC, PRKG1, PRKRA, PRMT5, PROB1, PRPF19, PRPF8, PRPS1, PRPSAP1, PRPSAP2, PRRC1, PRUNE1, PRXL2A, PSAP, PSIP1, PSMA1, PSMA2, PSMA3, PSMA4, PSMA5, PSMA6, PSMA7, PSMB1, PSMB2, PSMB3, PSMB4, PSMB5, PSMB6, PSMB7, PSMC1, PSMC2, PSMC3, PSMC4, PSMC5, PSMC6, PSMD1, PSMD10, PSMD11, PSMD12, PSMD13, PSMD14, PSMD2, PSMD3, PSMD4, PSMD5, PSMD6, PSMD7, PSMD8, PSME1, PSME2, PSMF1, PSPC1, PTBP1, PTCD3, PTER, PTGES2, PTGR1, PTGR2, PTGR3, PTK2, PTMS, PTPA, PTPMT1, PTPN11, PTPRM, PTRH2, PTRHD1, PUDP, PUF60, PURA, PURB, PVALB, PYCARD, PYGB, PYGL, PYGM, QARS1, QDPR, RAB10, RAB11B, RAB12, RAB13, RAB14, RAB18, RAB1A, RAB1B, RAB21, RAB24, RAB2A, RAB5A, RAB5B, RAB5C, RAB6A, RAB7A, RAB8B, RABEP1, RABGGTA, RABL3, RAC1, RACK1, RAD21, RAD23A, RAD23B, RAE1, RALA, RALY, RAN, RANBP1, RANGAP1, RAP1A, RAP1B, RAP2C, RARS1, RASA4B, RBBP4, RBFOX2, RBKS, RBM3, RBM39, RBM8A, RBMX, RBP4, RCN1, RCN2, RCSD1, RDH13, RDH14, RDX, REEP5, RER1, RGN, RHOA, RHOT1, RIDA, RMDN1, RNF114, RNF123, RNF14, RNH1, RNPEP, ROMO1, RPA1, RPIA, RPL10, RPL10A, RPL11, RPL12, RPL13, RPL13A, RPL14, RPL15, RPL17, RPL18, RPL18A, RPL19, RPL21, RPL22, RPL23, RPL23A, RPL24, RPL26, RPL27, RPL27A, RPL28, RPL29, RPL3, RPL30, RPL31, RPL32, RPL34, RPL35, RPL35A, RPL36A, RPL37A, RPL38, RPL3L, RPL4, RPL5, RPL6, RPL7, RPL7A, RPL8, RPL9, RPLP0, RPLP1, RPLP2, RPN1, RPN2, RPS10, RPS11, RPS12, RPS13, RPS14, RPS15, RPS15A, RPS16, RPS17, RPS18, RPS19, RPS2, RPS20, RPS21, RPS23, RPS24, RPS25, RPS26, RPS27, RPS27L, RPS28, RPS29, RPS3, RPS3A, RPS4X, RPS5, RPS6, RPS6KA3, RPS7, RPS8, RPS9, RPSA, RRAD, RRAGC, RRAS, RRAS2, RRBP1, RRM2B, RSU1, RTCA, RTCB, RTN2, RTN3, RTN4, RTN4IP1, RTRAF, RUVBL1, RUVBL2, RYR1, S100A1, S100A10, S100A11, S100A13, S100A14, S100A16, S100A4, S100A6, S100A7, S100A8, S100A9, SAA4, SACM1L, SAE1, SAFB, SAMHD1, SAMM50, SAR1A, SAR1B, SARS1, SARS2, SART3, SBDS, SBSN, SCAMP3, SCARB2, SCCPDH, SCFD1, SCFD2, SCO1, SCP2, SCRN2, SCRN3, SDHA, SDHB, SDHC, SDHD, SDR39U1, SEC11A, SEC22B, SEC23A, SEC24C, SEC31A, SEC61A1, SEC62, SELENBP1, SELENOW, SENP8, SEPTIN11, SEPTIN2, SEPTIN7, SEPTIN9, SERBP1, SERPINA1, SERPINA12, SERPINA3, SERPINA4, SERPINB1, SERPINB12, SERPINB2, SERPINB3, SERPINB4, SERPINB5, SERPINB6, SERPINB8, SERPINC1, SERPIND1, SERPINF1, SERPINF2, SERPING1, SERPINH1, SET, SF3A3, SF3B1, SFN, SFPQ, SFXN1, SFXN4, SGCA, SGCB, SGCG, SGTA, SH3BGR, SH3BGRL, SH3BGRL3, SH3GL1, SH3GLB1, SH3GLB2, SH3KBP1, SHMT1, SHMT2, SIRT2, SIRT3, SIRT5, SKIC2, SKIC8, SKP1, SLC16A1, SLC16A3, SLC1A4, SLC25A11, SLC25A12, SLC25A20, SLC25A24, SLC25A3, SLC25A4, SLC25A46, SLC25A5, SLC25A6, SLC27A1, SLC2A1, SLC2A4, SLC37A4, SLC4A1, SLC75A1, SLIRP, SLMAP, SMAP1, SMC1A, SMDT1, SMIM20, SMPX, SMTN, SMTNL2, SMYD1, SMYD5, SNCA, SND1, SNRNP200, SNRNP70, SNRPA, SNRPA1, SNRPB, SNRPD1, SNRPD2, SNRPD3, SNRPE, SNTA1, SNTB1, SNTB2, SNU13, SNX12, SNX17, SNX2, SNX3, SOD1, SOD2, SOD3, SORBS1, SORBS2, SORBS3, SORD, SPAG7, SPATA20, SPCS2, SPEG, SPG7, SPR, SPRYD4, SPTA1, SPTBN1, SQOR, SRI, SRM, SRP14, SRP9, SRPRA, SRPRB, SRSF1, SRSF2, SRSF3, SRSF6, SRSF7, SRSF9, SSBP1, SSR1, SSR3, SSR4, ST13, STAC3, STAT1, STAT3, STAT5B, STBD1, STIM1, STIP1, STMN1, STOM, STOML2, STRAP, STRN, STT3A, STT3B, STUB1, STX4, STXBP3, STYXL2, SUB1, SUCLA2, SUCLG1, SUCLG2, SULT2B1, SUMO2, SUN1, SUN2, SUOX, SUPV3L1, SURF1, SURF4, SVIL, SYAP1, SYNC, SYNCRIP, SYNE2, SYNJ2BP, SYNM, SYNPO, SYNPO2, SYNPO2L, SYPL1, SYPL2, TACC2, TACO1, TAGLN, TAGLN2, TALDO1, TANGO2, TAP1, TAPT1, TARDBP, TARS1, TARS3, TATDN1, TBC1D17, TBCA, TBCB, TBCC, TCAP, TCP1, TECR, TF, TFAM, TFG, TFRC, TGFBI, TGM1, TGM2, TGM3, TGM5, THAP4, THBS1, THBS4, THEM6, THOP1, THRAP3, TIGAR, TIMCC, TIMM10, TIMM13, TIMM17B, TIMM21, TIMM29, TIMM44, TIMM50, TIMM9, TIMMDC1, TINAGL1, TIPRL, TJP1, TKFC, TKT, TLN1, TLN2, TM9SF4, TMA7, TMCO1, TMED1, TMED10, TMED2, TMED4, TMED5, TMED9, TMEM109, TMEM11, TMEM126A, TMEM143, TMEM14C, TMEM167A, TMEM177, TMEM205, TMEM38A, TMEM38B, TMEM43, TMEM65, TMEM70, TMLHE, TMOD1, TMOD3, TMOD4, TMSB4X, TMT1A, TMX2, TMX3, TMX4, TNNC1, TNNC2, TNNI1, TNNI2, TNNI3, TNPO1, TNS1, TNXB, TOGARAM2, TOLLIP, TOM1, TOMM22, TOMM40, TOMM40L, TOMM7, TOMM70, TOR1AIP1, TP53RK, TPD52L2, TPI1, TPM2, TPM3, TPM4, TPP1, TPP2, TPPP3, TPT1, TRA2B, TRAP1, TRDN, TREX2, TRIM29, TRIM54, TRIM72, TRIP10, TRIP11, TRMT10C, TSFM, TSG101, TSLIG1, TSLIG3A, TSLIG3B, TSN, TSPO, TST, TTN, TTR, TUBA1A, TUBA4A, TUBB, TUBB2A, TUBB4B, TUBB6, TUFM, TWF2, TXLNB, TXN, TXN2, TXNDC12, TXNDC17, TXNDC5, TXNL1, TXNRD1, TXNRD2, TYMP, UBA1, UBA6, UBAC1, UBAP2L, UBB, UBE2D1, UBE2D3, UBE2F, UBE2G1, UBE2H, UBE2I, UBE2K, UBE2L3, UBE2M, UBE2N, UBE2O, UBE2V2, UBE3A, UBE3C, UBL4A, UBL5, UBQLN1, UBR2, UBR3, UBR4, UBXN1, UCHL1, UCHL3, UCHL5, UFC1, UFD1, UFL1, UGGT1, UGP2, ULK3, UNC45B, UQCC1, UQCC2, UQCC5, UQCR10, UQCR11, UQCRB, UQCRC1, UQCRC2, UQCRFS1, UQCRH, UQCRQ, UROD, USO1, USP13, USP14, USP15, USP24, USP5, USP7, USP9X, UTRN, VAMP3, VAPA, VAPB, VARS1, VASP, VAT1, VBP1, VCAN, VCL, VCP, VDAC1, VDAC2, VDAC3, VIM, VKORC1L1, VPS13C, VPS25, VPS26A, VPS28, VPS35, VPS36, VPS37C, VPS4A, VPS4B, VTA1, VTN, VWA1, VWA8, VWF, WARS1, WBP2, WDR1, WDR19, WDR77, WIPI1, XIRP1, XIRP2, XPNPEP1, XPO1, XRCC5, XRCC6, YARS1, YARS2, YBX1, YBX3, YKT6, YOD1, YWHAB, YWHAE, YWHAG, YWHAH, YWHAQ, YWHAZ, ZC3H15, ZG16B, ZW10, ZYX
